Paper: PMC9547787
Source: Rummagene, which extracts columns of genes from supplementary tables. Genes are given as human symbols even where the study used another organism, and not in the table's order.

Column: 401_2022_2489_MOESM2_ESM.xlsx-Sheet1-Unnamed_0
Caption: Supplementary file2 (XLSX 167 KB)
Genes (894): AAMDC AASS ABCB7 ABRAXAS1 ACAT1 ACTB ACTL6A ADNP ADNP2 AEBP2 AFF4 AHCTF1 AK1 ALDH1B1 ALKBH2 ALKBH5 ALX1 ANAPC7 ANGEL2 ANKRD11 ANLN ANP32A ANP32E APEX1 API5 ARHGAP11A ARHGEF5 ARID2 ARID3A ARID3B ARID4A ARID4B ARL6IP4 ARPIN-AP3S2 ASF1A ASF1B ATAD2 ATAD2B ATAD5 ATF1 ATF3 ATP1B3 ATP5MG ATRX AURKB BACC1 BAP1 BARD1 BAZ1A BAZ1B BAZ2A BAZ2B BBX BCCIP BCKDHB BCL7A BCL7C BCOR BCORL1 BEND3 BHLHA15 BIRC5 BIVM-ERCC5 BLM BMI1 BOD1L1 BOP1 BPTF BRCA1 BRD1 BRD2 BRD3 BRD4 BRD7 BRD9 BRF1 BRIP1 BRIX1 BRPF1 BRWD1 BTAF1 BUD31 C1orf174 C5orf24 C9orf78 CABIN1 CACTIN CALR CAPNS1 CASZ1 CBX1 CBX2 CBX3 CBX4 CBX5 CBX8 CCAR1 CCDC59 CCDC71L CCDC86 CCNE1 CCNL1 CCNT1 CDAN1 CDC27 CDCA2 CDCA5 CDCA7L CDCA8 CDK1 CDK11B CDK2 CDYL CEBPG CECR2 CENPC CENPT CENPV CEPT1 CFDP1 CGGBP1 CHAF1A CHAF1B CHAMP1 CHD1 CHD1L CHD2 CHD3 CHD4 CHD5 CHD6 CHD7 CHD8 CHD9 CHLSN CIC CIZ1 CKS1B CLK3 CMAS CMPK1 CMSS1 CMTR1 CNIH4 CREB1 CSN2 CSNK2A1 CSNK2A2 CSNK2B CTBP2 CTDSPL2 CTHRC1 CUTC CUX1 CWC27 CWF19L1 DACH1 DAP DAP3 DAXX DBT DCUN1D5 DDB1 DDB2 DDX1 DDX10 DDX21 DDX24 DDX31 DDX41 DDX42 DDX46 DDX54 DDX55 DEAF1 DEK DERL2 DHCR7 DHRS7B DHX16 DHX35 DHX37 DHX8 DIDO1 DLAT DLGAP5 DLX6 DMAP1 DNAJC17 DNAJC8 DNAJC9 DNMT1 DNMT3A DNTTIP1 DNTTIP2 DOT1L DPY30 DR1 DRAP1 DSN1 DUS2 DYNLL1 E2F3 E2F6 EBNA1BP2 EED EHMT1 EHMT2 EIF1 EIF1B ELAC2 ELF1 ELF2 ELOA EME1 EMG1 EMSY EPPK1 ERCC4 ERCC6 ERG ERICH1 ESCO2 ESRRA ESS2 EXOSC10 EXOSC2 EXOSC5 EXOSC6 EXOSC8 EYA3 EZH2 FAF2 FAM169A FAM50A FANCD2 FANCI FAR1 FBL FBXO38 FBXO47 FEN1 FER FKBP8 FLI1 FLYWCH1 FLYWCH2 FOXC1 FOXJ3 FOXK1 FOXK2 FRG1 FSAF1 FSIP2 FTO GABPA GALK1 GANAB GATA4 GATAD1 GATAD2A GATAD2B GATD3 GCFC2 GK GLYR1 GMEB2 GNL2 GNL3 GNL3L GON4L GPALPP1 GPATCH11 GPATCH4 GPATCH8 GPD2 GPKOW GPX4 GRSF1 GSK3B GTF2B GTF2E1 GTF2E2 GTF2F1 GTF2F2 GTF2I GTF3C1 GTF3C2 GTF3C3 GTF3C4 GTF3C5 GTPBP4 GTSE1 H3-3A HADHB HASPIN HAT1 HCFC1 HDAC1 HDAC2 HDGF HDGFL2 HDGFL3 HELLS HERC2 HINT1 HIRA HIRIP3 HIVEP1 HLTF HMCES HMG20A HMGB1 HMGB3 HMGN5 HMGXB4 HOMEZ HOXA10 HOXA5 HOXB9 HOXC9 HOXD13 HP1BP3 HSPB1 IDH3B ILKAP INCENP ING5 INO80 INTS1 INTS12 INTS13 INTS3 IPMK IPO4 IPO5 IPO7 ISG20L2 IWS1 JADE3 JARID2 JMJD1C JPT1 JUN KAT6A KAT7 KAT8 KDELR1 KDM1A KDM1B KDM2A KDM2B KDM3A KDM3B KDM4A KDM4B KDM5A KDM5C KIAA1143 KIF18B KIF20A KIF20B KIF22 KIF23 KIF2C KIF4A KIFC1 KLF12 KMT2A KMT5A KNOP1 KPNA1 KPNA2 KPNA3 KPNA4 KRT10 L3MBTL2 L3MBTL3 LAGE3 LANCL2 LCOR LCORL LDHA LEF1 LEMD3 LIG1 LIG3 LIN52 LIN54 LIN9 LLPH LRIF1 LRRC41 LRRC59 LRWD1 LYAR MAD2L1 MAPK14 MASTL MAX MAZ MBD3 MBD4 MBOAT7 MCM10 MDC1 MDN1 MEAF6 MECP2 MED1 MED4 MEN1 METAP2 METTL3 MGA MGMT MIDEAS MIER1 MIER2 MIS12 MIS18BP1 MKI67 MLH1 MLLT1 MLLT6 MNX1 MORC2 MORC3 MORC4 MORF4L1 MORF4L2 MPDU1 MPG MPHOSPH6 MPHOSPH8 MRFAP1 MRGBP MSANTD2 MSH2 MSH3 MSH6 MSL1 MSL2 MT-ATP6 MT-ND1 MTA1 MTA2 MTA3 MTF2 MUS81 MYBBP1A MYBL2 MYEF2 MYH11 MYSM1 NACC1 NASP NAT10 NCAPG2 NCBP1 NCBP2 NCBP3 NDUFA13 NDUFS1 NDUFV2 NEDD8-MDP1 NEIL1 NELFA NELFB NELFE NFATC2IP NFIA NFIC NFIX NFRKB NHP2 NIP7 NIPBL NKAP NKAPD1 NKX2-1 NME1-NME2 NME4 NMNAT1 NOC3L NOL10 NOL12 NOL4 NOL7 NOP14 NOP2 NOP58 NOP9 NOPCHAP1 NOSIP NPAT NR2C1 NR2C2 NSD1 NSD2 NSD3 NSL1 NSMCE1 NSRP1 NT5DC1 NTHL1 NUCLEOLIN NUMA1 NUSAP1 NVL OAT OGT ORC2 ORC3 ORC4 ORC5 ORC6 PABPN1 PAPOLG PARP1 PARP2 PAX6 PBRM1 PCGF1 PCGF6 PCID2 PCLAF PCYT1A PDCD4 PDS5A PDS5B PEBP1 PES1 PHAX PHC1 PHC3 PHF10 PHF12 PHF14 PHF19 PHF2 PHF20L1 PHF3 PHF8 PHIP PIAS1 PIAS2 PIAS4 PIGK PIN1 PIN4 PINX1 PITX1 PMF1 PMS1 PNKP PNO1 POGZ POLA1 POLA2 POLD2 POLE3 POLH POLK POLR1E POLR3A POP4 POU2F1 PPAN-P2RY11 PPIL2 PPM1G PPP1R10 PPP2R1A PPP3CB PPP4R3B PPWD1 PQBP1 PRC1 PRCC PRDM15 PRDM2 PRPF31 PRPF38B PSIP1 PSMA6 PTBP2 PTDSS1 PTF1A PUM3 PURB PUS7 PWWP2A PYCR1 PYCR2 QSER1 RAB14 RAC1 RACGAP1 RAD18 RAD21 RAD23A RAD23B RAD51AP1 RAD54B RADX RAI1 RB1 RBAK RBBP4 RBBP5 RBBP7 RBM11 RBM28 RBM34 RBMX2 RBPJ RCC1 RCC2 RCL1 RECQL RECQL5 REPIN1 REXO4 RFC1 RFC2 RFC3 RFC4 RFC5 RFX1 RFX5 RFXANK RFXAP RHBDD2 RIF1 RING1 RIOX2 RLF RNASEH2A RNASEH2B RNASEH2C RNF168 RNF169 RNF2 RNF220 RNPS1 RP9 RPA1 RPP40 RREB1 RRP1 RRP15 RRP1B RRP36 RSF1 RTF1 RTF2 S100A11 SAMD1 SAMHD1 SAP130 SARNP SARS2 SATB1 SATB2 SBNO1 SCAF11 SCMH1 SCML1 SCML2 SDE2 SEC61A1 SENP6 SENP7 SETDB2 SETX SF1 SFR1 SGO1 SGO2 SHMT2 SHPRH SIN3A SIN3B SIRT1 SKP2 SLBP SLC38A2 SLC39A14 SLC4A1AP SLX9 SMARCA1 SMARCA4 SMARCA5 SMARCAD1 SMARCB1 SMARCC1 SMARCC2 SMARCD2 SMARCE1 SMC1A SMC3 SMC6 SMCHD1 SMNDC1 SMU1 SNAPC4 SNRPA1 SOX9 SP2 SPEN SPIN1 SPINDOC SPTBN5 SRBD1 SRCAP SRFBP1 SRRM1 SSBP1 SSRP1 STAG1 STAG2 STEEP1 SUB1 SUDS3 SUGP1 SUMO3 SUPT16H SURF4 SUV39H1 SUV39H2 SUZ12 SYNPO TADA2B TAF1 TAF10 TAF2 TAF3 TAF4 TAF6 TAF6L TALDO1 TBL1XR1 TBL2 TBP TCEA1 TCEANC2 TCF20 TCF7L2 TDP1 TDP2 TEAD1 TECR TERF2 TFAM TFAP2A TFAP4 TFDP1 THOC3 THYN1 TIAL1 TIMELESS TLK2 TMA16 TMEM256 TMEM263 TMEM33 TMEM43 TMPO TOP1 TOP2A TOP2B TOPBP1 TOR1AIP1 TPX2 TRIM24 TRIP12 TRIR TRMT5 TRMT6 TRMT61A TRRAP TRUB1 TSHZ3 TSR1 TUBA1B UBAC2 UBE2A UBE2N UBE2O UBE2T UBN1 UBN2 UBR7 UBTF UHRF1 UHRF2 UIMC1 UNG UQCRFS1 USF1 USP3 USP39 USP48 USP7 UTP11 UTP4 VEZF1 VRK1 VRK3 WAPL WDR12 WDR43 WDR5 WDR70 WDR76 WDR82 WIZ WRN XPC XPOT XRCC1 XRCC5 XRCC6 YJU2 YY1 ZBED4 ZBTB10 ZBTB11 ZBTB21 ZBTB24 ZBTB35 ZBTB40 ZBTB48 ZBTB9 ZC3H18 ZC3H8 ZCCHC9 ZEB2 ZFP1 ZFP82 ZFP91 ZHX1 ZHX2 ZHX3 ZKSCAN1 ZKSCAN4 ZKSCAN8 ZMAT2 ZMYM2 ZMYM3 ZMYM4 ZMYND11 ZNF12 ZNF136 ZNF146 ZNF148 ZNF174 ZNF184 ZNF226 ZNF24 ZNF250 ZNF280C ZNF280D ZNF281 ZNF292 ZNF362 ZNF384 ZNF420 ZNF451 ZNF462 ZNF483 ZNF512 ZNF512B ZNF516 ZNF536 ZNF567 ZNF570 ZNF592 ZNF644 ZNF649 ZNF680 ZNF683 ZNF691 ZNF711 ZNF740 ZNF770 ZNF776 ZNF780A ZNF8 ZNF813 ZNF845 ZSCAN18 ZSCAN21 ZSCAN26
